Paper: PMC11330442
Gene lists read by software from the paper's tables and supplementary files (Rummagene). Names were converted to human gene symbols, whatever the organism studied; row order is not kept.

Column: 41531_2024_Article_776.nxml-Table_3-Ensembl_gene_ID; 41531_2024_Article_776.nxml-Table_3-GeneSymbol; 41531_2024_Article_776.nxml-Table_4-Ensembl_gene_ID; 41531_2024_Article_776.nxml-Table_4-GeneSymbol
Genes (10): ATG4C, COL5A3, DUSP8, IGFALS, MAN2A1, MEI1, NUPR1, RPAP1, TMEM144, UHRF2

Column: 41531_2024_776_MOESM1_ESM.pdf-3-ENSG; 41531_2024_776_MOESM1_ESM.pdf-3-GeneSymbol_ONscore
Genes (74): ALAS1, ALPL, CBLN2, CD247, CD74, CDKN1C, COL5A3, CPT1A, CREB5, CRYAB, DDC, DLGAP4, DNAJB4, DUOX1, FIGN, FOS, GABRB1, GPR37L1, GPRC5B, HMGCLL1, HSPA6, IL17RB, JADE2, KCNIP3, LAMA5, LRRC37A, LURAP1L, MAFF, MEI1, METTL16, MPO, MT1E, MT1M, MT1X, NEFL, NEFM, NPDC1, NPNT, NR2E1, NUPR1, NXPE2, NXPH1, PCDH10, PILRA, PKD1, PTPRZ1, RAB29, RPAP1, S1PR5, SAMD3, SAMD4A, SHROOM4, SLC18A2, SLC26A1, SLC3A2, SLC7A5, SLCO1A2, SOD3, SPP1, SPPL2C, SSC5D, TAC1, THUMPD2, TMEM139, TMEM144, TUBB3, TUBB4A, TXNIP, UHRF2, UNC5B, VILL, WHRN, ZNF365, ZNG1E

Column: 41531_2024_776_MOESM1_ESM.pdf-4-ENSG00000196436; 41531_2024_776_MOESM1_ESM.pdf-4-NPIPB15
Genes (57): AANAT, ADAMTS2, AFAP1L2, ALDH1L1, ALS2CL, ATG4C, BEX5, BTLA, C1orf162, C20orf202, CARD11, CCDC184, CCDC27, CFC1, CNBD1, CTCFL, CYP4X1, DUSP8, EMILIN2, ENPP5, EVI2A, F3, FANCB, FER1L5, FRMD4B, GALNT6, H2BC18, HSD17B13, IGFALS, ITM2A, KCNJ15, KLHL14, LRRC3B, LYNX1-SLURP2, MAN2A1, MCF2, MEGF10, MORN5, MPPED2, OSBPL3, PDK4, PNCK, PNPLA5, PRKAR2B, RABGGTB, SDC1, SEL1L2, SH3GL3, SLC26A4, SPSB4, STAT6, STMN3, TMC7, TMEM63A, TMPRSS4, WWC1, ZNF488
